Gene lists read by software from the paper's tables and supplementary files (Rummagene). Names were converted to human gene symbols, whatever the organism studied; row order is not kept.

Genes (78): FGF6 BRD4 AKT3 CCND1 FRMPD4 ETV6 ESR2 ARID1A FLNC FUS FOXO1 EWSR1 FAT4 ARAF FCGR3A BMPR1A ETV1 FCGR2B FMN2 AKT1 FASLG ACVR1B CARD11 APC FGF23 BRCA2 B2M ALK FLI1 CBL EZR FCGR2A ARID2 BARD1 BCL2L1 BRINP3 FGF10 AXIN2 ETV5 ATRX AURKB FOXA2 ASXL1 FOXO3 TENT5C BRAF FAT3 FGF12 BRCA1 AXIN1 FGF14 BTK FN1 FOXQ1 BCL2 FAM135B AR ARID1B AKT2 AURKA ATM BAP1 ETS1 ERCC2 ATR F8 BRIP1 FCGR1A FAP FNDC4 FAM131B FLG CBFB AXL FCRL4 CASP8 BLM BCOR
Column: CAM4-12-6488-s001.docx-0-ABL1
Caption: next‐generation sequencing and TMB analyses are described earlier 16 and are available as Data **S1**  Data S1  Click here for additional data file

Genes (78): ETS1 FCGR1A DDR2 EPCAM FOXO1 FLNC FN1 ETV6 EMSY FRMPD4 CDKN2C FUS CHEK1 FOXQ1 CRKL FAM135B CDC73 FAP FGF10 CDK12 EP300 TENT5C EIF1AX FGF14 FGF23 FNDC4 CDK8 FCGR2A CDKN1B EPHA2 ESR2 CHEK2 EGFR FLI1 CDK4 CTNNB1 FGF6 DAXX EWSR1 BRINP3 CYLD CTNNA1 CD274 FGF12 DNMT3A EPAS1 ETV1 FCRL4 FMN2 FOXA2 DICER1 CSF1R FAT4 CDKN2A CCNE1 CIC CTCF CUL3 CDKN1A DOT1L ERCC2 FAM131B CDK6 FOXO3 FLG FCGR3A DDR1 EZR ETV5 CDKN2B F8 CEBPA CDH1 FCGR2B FAT3 CREBBP FASLG CCND3
Column: CAM4-12-6488-s001.docx-0-CCND2
Caption: next‐generation sequencing and TMB analyses are described earlier 16 and are available as Data **S1**  Data S1  Click here for additional data file

Genes (79): GPS2 CDK4 GAB2 EPCAM GUSB GATA2 CTNNB1 GRB7 EGFR H1-3 H1-4 CDKN2B HDAC9 CUL3 G3BP1 GKN2 HDAC4 CIC CHEK2 EIF1AX DDR2 CDH1 CDK8 HCN1 FZD1 CDK6 DICER1 CYLD HCLS1 GSK3B FXR1 DAXX GNG2 EP300 CTNNA1 CHEK1 HEY1 GFRAL H3-3A CREBBP DNMT3A EPAS1 GLI2 EMSY ADGRA2 GLI1 GSTM5 GLB1L3 GPX1 GPC3 CDKN1B CDK12 CDKN2A GLI3 GMPS CD274 H1-2 GIGYF1 CDKN1A CEBPA CCNE1 CTCF H3-3B CDC73 FYN CCND3 CRKL H3-5 G3BP2 GNA13 EPHA2 CDKN2C HECW1 GABRA6 DOT1L GSTP1 DDR1 CSF1R GATA1
Column: CAM4-12-6488-s001.docx-0-CCND2_1
Caption: next‐generation sequencing and TMB analyses are described earlier 16 and are available as Data **S1**  Data S1  Click here for additional data file

Genes (79): H3-3B GAB2 FLCN FANCA ERBB3 GPS2 FH GIGYF1 GLB1L3 EXT2 FGFR3 ADGRA2 FGF4 FAS ERBB4 H1-4 H1-2 G3BP2 GMPS EZH2 EPHB1 GLI2 GUSB EPHA5 FANCG H3-3A GLI1 GLI3 HDAC9 FANCE AMER1 GFRAL G3BP1 FGF3 FANCD2 EXT1 ERCC1 GSTP1 FGFR1 FGFR4 FZD1 FANCC EPHB6 GRB7 GPX1 GPC3 H1-3 FGFR2 FBXW7 GATA1 GNG2 ERCC4 ERCC5 GSK3B GATA2 ERBB2 FAT1 FANCM FXR1 ABRAXAS1 HCN1 FYN FAT2 FANCL FGF19 HCLS1 GABRA6 ERG ERRFI1 GKN2 HECW1 ERCC3 HEY1 ESR1 GSTM5 HDAC4 GNA13 FANCF H3-5
Column: CAM4-12-6488-s001.docx-0-EPHA3
Caption: next‐generation sequencing and TMB analyses are described earlier 16 and are available as Data **S1**  Data S1  Click here for additional data file

Genes (78): FGFR1 ERCC4 HOXD11 CILK1 HOXD13 FANCA H3C8 FGFR4 HSD3B1 H3-4 FAS FLCN HSPD1 HMCN1 EPHA5 HOXA9 H3C10 HLF FGFR3 ERBB2 HSPH1 ERBB4 FGF19 EPHB6 ERG ABRAXAS1 H2BC17 ERRFI1 FBXW7 H2BC12 H3C3 HSP90AB1 FGF4 FANCC HOXA11 FANCG HSPA8 HSP90AA1 EPHB1 H2BC5 HOXA13 FANCF FAT1 FGF3 FANCE FH AMER1 H2AC17 ERBB3 IFITM3 H3C2 FANCL ERCC1 FANCM ID3 EZH2 ERCC3 ICOSLG H2AC6 ERCC5 H2BC11 H3C11 HOXC13 IGF1 FAT2 HNRNPDL H4C9 H3C7 HOXA3 EXT1 EXT2 HNF1B H3C4 H2AC16 H2AC11 FGFR2 ESR1 FANCD2
Column: CAM4-12-6488-s001.docx-0-EPHA3_1
Caption: next‐generation sequencing and TMB analyses are described earlier 16 and are available as Data **S1**  Data S1  Click here for additional data file

Genes (78): H2AC6 IRF2 ID3 KEAP1 GRM3 GRIN2A JAK2 H2BC11 HLF HRAS H4C9 HGF H3C8 H3-4 HSPD1 HSD3B1 FOXL2 FOXA1 H3C2 GNAS KDR GALNT12 HMCN1 FUBP1 H2BC17 HNRNPDL H3C4 KDM5A HSP90AB1 FLT4 H2AC16 IFITM3 HSP90AA1 HNF1B FOXP1 JUN IFNGR1 IFNG KIT FLT3 IRS2 HOXB13 INPP4B HOXA13 IL7R HOXA9 JAK1 HOXD13 KDM5C HNF1A HOXC13 IKBKE GATA3 H2BC5 GNAQ H3C3 GNA11 HOXA11 H3C11 KDM6A H2AC11 ICOSLG IDH1 H3C7 H3C10 IGF1 HSPH1 CILK1 HOXD11 H2AC17 HOXA3 HDAC1 H2BC12 HSPA8 IGF1R JAK3 IKZF1 IDH2
Column: CAM4-12-6488-s001.docx-0-FLT1
Caption: next‐generation sequencing and TMB analyses are described earlier 16 and are available as Data **S1**  Data S1  Click here for additional data file

Genes (79): HOXB13 IRS2 IKZF1 KAT6B IL1RAPL1 KCNJ5 KIF5B IFNGR1 JAK2 FOXA1 LATS2 IL21R FOXP1 ITSN1 KEL ING1 KALRN L3MBTL1 JUN IL10 IRF6 KRTAP5-5 JARID2 HRAS KCNQ2 IGF1R LCP1 IFNG FUBP1 KDM5A IL6ST KLF4 IMPG1 KLK1 IRF2 ITK FLT4 JAK1 FOXL2 LATS1 KDR KIT INHBA IL6 KDM6A HDAC1 IGF2R IRS1 KLHL6 IKBKE GNA11 IKZF3 KDM5C GRM3 FLT3 HGF IRF4 GNAQ HNF1A IL7R KAT6A INPP4B JAK3 GALNT12 ITGB3 IDH1 GATA3 INSR GRIN2A INPPL1 KDM2B INPP4A KEAP1 IGLL5 IKZF2 GNAS LAMA2 IGF2 IDH2
Column: CAM4-12-6488-s001.docx-0-FLT1_1
Caption: next‐generation sequencing and TMB analyses are described earlier 16 and are available as Data **S1**  Data S1  Click here for additional data file

Genes (78): MST1R MET KAT6B KALRN KMT2A MSH3 MYC KRTAP5-5 IMPG1 INPP4A IL6ST MAP2K2 IL21R KLK1 NF1 NCOR1 LCP1 NFE2L2 KCNJ5 IL10 MDM2 INSR IKZF3 LATS1 MYCN IL6 KMT2C ING1 MUTYH ITSN1 MEF2B MAP2K1 KDM2B ITK KCNQ2 MAF MPL MEN1 KLF4 NF2 ITGB3 MTOR MLH3 JARID2 MDM4 MITF MLH1 MAP3K1 MAX IRF4 INHBA MYCL LRP1B MAP2K4 IGF2 IRS1 MCL1 L3MBTL1 IKZF2 INPPL1 LAMA2 MED12 IGLL5 KAT6A NBN MSH2 KEL MYD88 KLHL6 IL1RAPL1 MRE11 IGF2R IRF6 MSH6 MS4A1 LATS2 KIF5B MAPK1
Column: CAM4-12-6488-s001.docx-0-KRAS
Caption: next‐generation sequencing and TMB analyses are described earlier 16 and are available as Data **S1**  Data S1  Click here for additional data file

Genes (77): LRRK2 MAP2K1 MET MST1R NFE2L2 MYCL LRRC7 MYD88 KMT2A MDM2 MMP2 MECOM NCOR1 MSH4 MMP11 MAPK1 MTOR MAD1L1 MEF2C LIFR NF1 MAPK3 MYCN LRP1B MCL1 KMT2C MDM4 MSR1 LRP6 MUTYH MCC MLLT3 MAP3K13 MS4A1 MLH3 MN1 LPP MRTFA MGA NBN MSN MED12 MITF NF2 MIOS MSH2 LZTS1 MYC MLH1 MTHFR MEF2B MACF1 MEN1 LRP5 MAX MAF LYN LRP2 MAML2 MIB1 MSH3 MSH6 MAP3K1 LEF1 MDC1 MNX1 MPL MNDA MAGI2 MRE11 LGALS8 LRP4 MAP2K2 MCM3 ADGRL2 MAML3 MAP2K4
Column: CAM4-12-6488-s001.docx-0-KRAS_1
Caption: next‐generation sequencing and TMB analyses are described earlier 16 and are available as Data **S1**  Data S1  Click here for additional data file

Genes (78): MAP3K13 MSH4 MTHFR MAGI2 PCK1 MEF2C LZTS1 MECOM PARP1 PMS1 PBRM1 PDCD1 LRRK2 PALB2 MSN PIK3R2 MSR1 MMP11 PPP2R1A PRDM1 MLLT3 MACF1 NSD1 PMS2 LRRC7 PTEN PAX5 PRKAR1A PTCH2 NTRK2 POT1 LIFR MMP2 NTRK3 PTCH1 MRTFA MAML2 MDC1 PTPN11 MNDA MAML3 PDGFRB PDCD1LG2 LRP2 PIK3CG NTRK1 LGALS8 MAPK3 POLD1 LEF1 NOTCH2 LRP5 LRP6 MGA PRKN NKX2-1 ADGRL2 LRP4 PDK1 NRAS PIK3CB PDGFRA MIB1 PIK3CA MCC NOTCH3 NOTCH1 MN1 PIK3R1 LYN MCM3 LPP POLE MIOS NPM1 MAD1L1 MNX1 NTHL1
Column: CAM4-12-6488-s001.docx-0-NFKBIA
Caption: next‐generation sequencing and TMB analyses are described earlier 16 and are available as Data **S1**  Data S1  Click here for additional data file

Genes (79): MUC5B NTRK2 NONO NR4A2 NOTCH2 NUP98 NTM NLRC3 NRP2 PRKN PIK3CG NUMA1 NUP93 POT1 PDCD1 NOTCH3 PIK3CA POLE NPM1 NSD1 NFE2L3 NKX3-1 NOD1 NCK1 OGDH NAV3 PRKAR1A PTPN11 NCF4 PIK3R2 NTRK3 NAP1L1 PPP2R1A PDGFRB OBSCN PTEN POLD1 PDGFRA PMS2 PMS1 PAX5 NDUFA13 NTHL1 PDK1 NQO1 NRXN1 NUP210 MYH9 NCSTN PIK3CB NCOA3 NR1I2 NCAM2 NR2F2 PIK3R1 PDCD1LG2 NKX2-1 NOTCH4 PTCH2 NCOR2 PARP1 NRG1 MYOD1 PCK1 MYO3A PTCH1 PBRM1 PALB2 PRDM1 NRAS MYH11 MTRR NOTCH1 NUP107 NCOA4 NTRK1 MYH14 NCF2 NFATC4
Column: CAM4-12-6488-s001.docx-0-NFKBIA_1
Caption: next‐generation sequencing and TMB analyses are described earlier 16 and are available as Data **S1**  Data S1  Click here for additional data file

Genes (79): SMARCB1 NCOA3 NKX3-1 NCK1 NFATC4 NR4A2 NUP93 SETD2 RBM10 ROS1 MYH9 SDHB RUNX1 MYO3A RB1 OBSCN RAD51D NOTCH4 RAD51C RAD51 SF3B1 RHOA NONO SOCS1 RAD50 NUP107 NTM SDHC SMAD3 NAP1L1 SMARCA4 RAC1 NQO1 NFE2L3 SERPINB3 SDHAF2 MYH14 RAF1 NUP98 RINT1 MYH11 MUC5B NCF4 NRP2 SERPINB4 NR2F2 RAD54L NCSTN RARA NCOR2 NAV3 NRG1 MTRR SDHA RAD52 NR1I2 SMAD4 RECQL4 RPTOR NRXN1 MYOD1 RET NOD1 NLRC3 RECQL SMO OGDH NUMA1 RNF43 NCF2 SMAD2 NCOA4 SDHD SLX4 RICTOR NDUFA13 NUP210 RAD51B NCAM2
Column: CAM4-12-6488-s001.docx-0-PTPRD
Caption: next‐generation sequencing and TMB analyses are described earlier 16 and are available as Data **S1**  Data S1  Click here for additional data file

Genes (79): PIK3C2G SMARCB1 SERPINB3 PAG1 PAK3 RAD51B ROS1 PDE4DIP SMAD4 RPTOR SERPINB4 PIM1 PIK3C3 OMD SMAD3 RHOA SMAD2 PDILT PER1 SLX4 OR6F1 RAC1 SOCS1 RUNX1 PKD1L2 SMO RAF1 RAD54L OR11G2 SDHA PAK1 OR4A15 RECQL4 OPCML PGR OR5L2 SF3B1 RARA PIK3C2A RINT1 SDHAF2 PLCG1 RAD50 OR2T4 SETD2 PLAG1 PIK3C2B PDCD11 SMARCA4 SDHB RECQL RAD51D SDHC PASK P4HB PDGFB RBM10 OR4C6 PKHD1 PC PCSK7 PABPC3 P2RY8 RAD52 PLCB1 RAD51 SDHD RB1 PHF1 PAX7 PHF6 RET PAX3 RAD51C PCSK6 RICTOR PCDH18 PABPC1 RNF43
Column: CAM4-12-6488-s001.docx-0-PTPRD_1
Caption: next‐generation sequencing and TMB analyses are described earlier 16 and are available as Data **S1**  Data S1  Click here for additional data file

Genes (79): PPM1D PTPRU SETD2 PREX2 RARA RAD51B RUNX1 PNRC1 RAD52 PTPRK RECQL RAD51C RINT1 PTPRO SOCS1 SMAD3 PTGS2 PRKAA1 PTPN2 PSMB5 PPP1R17 ROS1 RAC2 SDHB POM121L12 SMO RNF43 PRKCB RBM10 PSIP1 RET PLXNB2 POLQ RAD21 SMARCB1 RB1 RHOA RAD50 POM121 PTPN13 PRRX1 PRF1 RAD54L SDHAF2 PRX PLCG2 PLK1 RICTOR RAC1 SLX4 PLXNA1 POU2AF1 SERPINB3 PRKCI PTPRB RANBP2 RECQL4 RAB35 SDHA SERPINB4 PSG2 SF3B1 RAD51D RPTOR PTPRS PTGS1 SMAD4 PPP6C SDHD RAD54B SMAD2 PRDM16 PSMB1 RAD51 SDHC RAF1 PTPRT PRKDC SMARCA4
Column: CAM4-12-6488-s001.docx-0-PTPRD_2
Caption: next‐generation sequencing and TMB analyses are described earlier 16 and are available as Data **S1**  Data S1  Click here for additional data file

Genes (78): XPO1 POLQ PTGS2 POU2AF1 ACACA VHL PLXNB2 PRRX1 PPP6C RAB35 TNFAIP3 RAD21 TET2 PNRC1 TOP1 TSC1 PRKAA1 U2AF1 SRC POM121 PLK1 TSHR RAD54B STK11 TMPRSS2 TGFBR2 PRX TNFRSF14 ZMAT3 PTPRT TSC2 TP53 PRKCB PTPRB PSMB1 ABCC1 PTPN13 PLXNA1 RANBP2 PRKDC ABCC11 TBX3 PTGS1 SUFU PTPN2 ABCB1 TMEM127 TOP2A STAT3 PRF1 PREX2 PPM1D PRDM16 STAG2 TCF7L2 POM121L12 PSIP1 ABCA13 PTPRU PLCG2 PSMB5 ABL2 ABCG2 PSG2 XRCC4 PRKCI PPP1R17 PTPRO ABCC2 PTPRK SPOP PTPRS WT1 SOX9 SYK RAC2 VEGFA WRN
Column: CAM4-12-6488-s001.docx-0-SOX2
Caption: next‐generation sequencing and TMB analyses are described earlier 16 and are available as Data **S1**  Data S1  Click here for additional data file

Genes (79): PPM1D PLXNB2 PTGS1 PLK1 PRKDC PTPRK PRRX1 ACTG2 AKAP9 ASXL2 AHNAK ACVRL1 ASMTL ARHGAP35 PSG2 AMOT ARID5B PRKCB ARID4B AFF1 ALB POU2AF1 ANK3 ANKRD30A RAC2 RAD54B PRX ASCL4 ARNT RAB35 PRKAA1 PRDM16 ARAP3 POM121L12 PRF1 ADAMTS5 ASPM ANGPT1 ASH1L AFF2 PSMB1 ANKRD11 PPP1R17 PTPRS ARHGAP29 PREX2 ADAM29 ATP12A ATP11B ASTN1 ATIC PTPRB ANKRD30B ADCY1 PRKCI POM121 PTPRO PSMB5 PTPRT AFF3 PLXNA1 RAD21 PPP6C ARFGEF1 ARFGEF2 POLQ APEX1 ACTB PTPN2 ACVR2A PTGS2 PSIP1 RANBP2 PLCG2 APOBEC3B PNRC1 ACTG1 PTPN13 PTPRU
Column: CAM4-12-6488-s001.docx-0-ACIN1
Caption: next‐generation sequencing and TMB analyses are described earlier 16 and are available as Data **S1**  Data S1  Click here for additional data file

Genes (79): RUNX1T1 RBL1 AHNAK ANKRD11 ROBO1 SEMA6A RELN RYR2 ARHGAP29 ARID4B ARAP3 SETDB1 ACTG1 SF1 ROBO2 SGCZ SEC31A RUNX2 ACVRL1 SCUBE2 ADAMTS5 ADAM29 ATP12A ANK3 RHEB RSPO3 RGS3 AFF3 REL ARFGEF1 RHOT1 ARHGAP35 SERPINA7 AFF1 SEMA3E SBDS ATP11B RPS6KB2 RMI2 RPGR AFF2 ARFGEF2 ASPM RYR1 ROCK1 ANKRD30B ASCL4 RASA1 RFC1 RNASEL ANGPT1 ARNT APEX1 ALB ASXL2 ACTG2 ADCY1 RXRA ROBO3 APOBEC3B RHOH AMOT AKAP9 ATIC ACVR2A SFPQ ANKRD30A ASMTL SETBP1 SF3A1 ARID5B RASGRP1 ASH1L RSPO2 ASTN1 ACTB SEMA3A RPS6KB1 SDC4
Column: CAM4-12-6488-s001.docx-0-ACIN1_1
Caption: next‐generation sequencing and TMB analyses are described earlier 16 and are available as Data **S1**  Data S1  Click here for additional data file

Genes (79): SLCO1B3 ANKRD30A ASTN1 SNTG1 SOS1 SLC22A16 SIN3A STAG1 ATIC ASH1L APOBEC3B ANKRD30B SRSF2 SRSF7 ACTB SLC22A2 SUCLG1 AFF2 SLIT1 SPSB4 ATP11B ARID5B ARFGEF2 AFF1 SH2B3 ARFGEF1 ARHGAP35 SLC1A2 SOX17 ACTG2 ARHGAP29 ARNT AHNAK SNX29 SMC1A ADCY1 APEX1 SHH ANKRD11 ASPM SMARCD1 ATP12A SOX10 SH2D1A ALB SRGAP1 ACTG1 ADAMTS5 ADAM29 AKAP9 ACVR2A ASMTL ARAP3 ARID4B STAT1 SMARCE1 SLC16A1 SRD5A2 SMC1B SLC67A1 ANK3 ANGPT1 SPRR3 SGK1 SPTA1 SNCAIP SLC22A3 SLC34A2 SH3PXD2A SLIT2 ASXL2 AMOT ASCL4 SI ACVRL1 SOD2 AFF3 SRGAP3 SPEN
Column: CAM4-12-6488-s001.docx-0-ACIN1_2
Caption: next‐generation sequencing and TMB analyses are described earlier 16 and are available as Data **S1**  Data S1  Click here for additional data file

Genes (79): SUCLG1 SLC67A1 SGK1 SLC22A16 SI SHH SLIT1 CBLB SOS1 SLIT2 SNTG1 CASP1 BPTF SLC16A1 SLCO1B3 SMARCE1 BNC2 ATP2B3 BCR C3orf70 BIRC3 SRGAP1 SRD5A2 CADM2 CACNA1E SMC1A LSMEM1 C1S SRSF7 SOD2 BCL3 SMARCD1 BAZ2B BRWD1 STAG1 SOX10 SH3PXD2A SRGAP3 BCL11B BCL11A SIN3A CAMTA1 BCL10 SLC34A2 SLC1A2 SPSB4 SPTA1 BCL2L11 BTLA SPRR3 SLC22A2 BMPR2 BCL2A1 SMC1B BBC3 SH2D1A BCAS1 SLC22A3 C8orf34 CASQ2 BRSK1 SOX17 BCL6 SH2B3 BBS9 CALR KNSTRN STAT1 BCL9 BRD3 SPEN BRD2 SNCAIP BCORL1 SRSF2 BUB1 C1QA SNX29 NUTM1
Column: CAM4-12-6488-s001.docx-0-ATP1A1
Caption: next‐generation sequencing and TMB analyses are described earlier 16 and are available as Data **S1**  Data S1  Click here for additional data file

Genes (79): BCL11B TNN C1S SYNCRIP TLR4 THBS2 BCORL1 TJP1 TFDP2 BCL6 BAZ2B BCL10 TCL1A CASP1 TLX3 BCAS1 TAF15 TLE1 BCR BCL11A TBX15 BCL2A1 CASQ2 ELOC BRWD1 TERT SUCLG2 NUTM1 LSMEM1 TMEM132D BRSK1 BRD2 BNC2 TEC TPR SYNE1 BTLA TP73 C8orf34 TAL1 TNFSF11 SULT1A1 BPTF CADM2 CACNA1E BUB1 CBLB TENM3 BRD3 CAMTA1 TBX22 TLL2 CALR KNSTRN TAF1L BCL3 C1QA SUZ12 BBC3 BBS9 TCF12 ATP2B3 SVEP1 BIRC3 TP53BP1 C3orf70 TET1 BMPR2 TFDP1 TBL1XR1 TGFBR1 BCL2L11 TFE3 TCF4 BCL9 TP63 TAF1 TPM3 TCF3
Column: CAM4-12-6488-s001.docx-0-ATP1A1_1
Caption: next‐generation sequencing and TMB analyses are described earlier 16 and are available as Data **S1**  Data S1  Click here for additional data file

Genes (79): TNN CBR3 CCNB3 CDH18 CDH23 TNFSF11 CCNA1 TFDP2 SUCLG2 TLX3 CCT3 TFDP1 CHFR CHN1 THBS2 TERT CD5L COL1A1 CHD6 SVEP1 TBL1XR1 SULT1A1 CD33 CHI3L1 CDK13 CHD9 TPR TP63 SYNE1 CLSPN TAF1L CCT6B TBX15 TP73 CHD1 CCT5 TLL2 TLR4 CIITA COL5A1 TCF3 CDH11 CNTNAP5 CNTNAP1 TAF1 CNTN5 TCL1A TET1 CNOT3 CLTC CD74 CHD4 TCF12 TAF15 TAL1 CLDN18 CLP1 TCF4 TENM3 TBX22 TP53BP1 CNTN1 TGFBR1 CD22 COL2A1 TMEM132D CHD8 TPM3 CNOT4 TFE3 TJP1 SYNCRIP CHD1L ELOC CDA TLE1 SUZ12 LRTM3 TEC
Column: CAM4-12-6488-s001.docx-0-CBR1
Caption: next‐generation sequencing and TMB analyses are described earlier 16 and are available as Data **S1**  Data S1  Click here for additional data file

Genes (78): TCF3 DCC TLL2 CYP1A1 CSNK1G3 TBX22 TP53BP1 CYP2A13 CSMD3 DNAJB1 TP73 SVEP1 DHX9 TPM3 TNFSF11 CTLA4 TFDP1 TENM3 TCL1A COL5A3 DNAH6 CRLF2 SULT1A1 CXCR4 COPS2 TBL1XR1 TAL1 DEK CRTC1 CYP2D6 CYP3A5 SYNCRIP TLX3 DIS3L2 CSF3R TJP1 CSNK1A1 SUCLG2 CYP19A1 TLE1 ELOC TCF12 CTNNA2 TEC SUZ12 TFE3 CPS1 TBX15 CSMD1 TET1 TAF15 DDX3X TP63 TFDP2 SYNE1 DMD TAF1 TLR4 TGFBR1 TAF1L TCF4 CTNND1 CYP2C8 DHX35 TPR DIAPH1 CSF1 TMEM132D DLC1 CYBA TERT TNN CRNKL1 CUX1 THBS2 CYP3A4 DDX5 CYP1B1
Column: CAM4-12-6488-s001.docx-0-COL5A2
Caption: next‐generation sequencing and TMB analyses are described earlier 16 and are available as Data **S1**  Data S1  Click here for additional data file

Genes (78): CYP19A1 DCC CYP2C8 TXNIP TTF1 USP6 CUX1 WWP1 WNK1 TYMS NSD3 DNAH6 WASF3 USH2A CPS1 UBE2D2 DDX5 NSD2 CYBA WWP2 TRIM58 CXCR4 DHX9 WIPF1 DMD UGT1A1 DLC1 WSCD2 CTLA4 DDX3X TUBB3 TRAF7 CSNK1G3 COPS2 DNAJB1 CYP3A5 WDR90 UMPS DIS3L2 TRPC5 TSHZ2 VEZF1 TRAF2 TRRAP WWOX CYP1B1 DEK CRTC1 UPF3B WDTC1 CTNND1 TSHZ3 CSNK1A1 VIM VTCN1 CSF3R CSMD3 CYP2D6 TUBA3C DHX35 CSF1 CYP2A13 WNT5A CRNKL1 TYR CTNNA2 CYP3A4 UBR5 CRLF2 XIAP TRIM24 CYP1A1 CSMD1 COL5A3 TRIO USP8 DIAPH1 TUSC3
Column: CAM4-12-6488-s001.docx-0-COL5A2_1
Caption: next‐generation sequencing and TMB analyses are described earlier 16 and are available as Data **S1**  Data S1  Click here for additional data file

Genes (79): EEF1A1 TUBA3C ELAC2 EPHB2 EME2 EGFL7 ELF1 USP8 EPS15 DOCK7 EBF1 TSHZ2 DUSP22 EML4 EED ELN EIF4A2 TRRAP NSD2 UBR5 TXNIP ERBIN DRGX DYSF WWP1 DTX1 EIF3A WSCD2 TYMS WNK1 EGR3 WNT5A DPYD VIM NSD3 UPF3B TRIM24 EPHA7 WDR90 UMPS EPHA1 VTCN1 WASF3 EIF4G3 WWP2 TRIM58 TYR WIPF1 ELMO1 DOCK2 TRIO WWOX TUBB3 TUSC3 DNMT1 EIF2AK3 TRAF2 COL26A1 UGT1A1 UBE2D2 EPPK1 USH2A EPC1 TTF1 WDTC1 TSHZ3 E2F3 TRAF7 TRPC5 VEZF1 XIAP EPHA4 AGO3 DNMT3B ECT2L USP6 EPHB4 EPOR ELF3
Column: CAM4-12-6488-s001.docx-0-DNM2
Caption: next‐generation sequencing and TMB analyses are described earlier 16 and are available as Data **S1**  Data S1  Click here for additional data file

Genes (60): EEF1A1 EIF4G3 ELAC2 EPS15 XPC DNMT1 ZFP36L1 DPYD XRCC1 DNMT3B EIF2AK3 ELMO1 ZNF521 ZFP36L2 EPHB2 XRCC3 EED DTX1 ZC3H11A YAP1 E2F3 EPOR HLA-C ELF1 COL26A1 EGFL7 EBF1 ZNF638 EME2 AGO3 EPC1 ZFPM2 ERBIN ELF3 EIF4A2 DYSF HLA-B ZNF217 ZIC3 ZBTB16 EIF3A ZNF804B DUSP22 DRGX EPHA1 DOCK7 EGR3 EPHA7 ZFHX3 ELN ZNF384 DOCK2 EPPK1 EPHA4 EML4 EPHB4 YY1AP1 ECT2L HLA-A ZNF750
Column: CAM4-12-6488-s001.docx-0-DNM2_1
Caption: next‐generation sequencing and TMB analyses are described earlier 16 and are available as Data **S1**  Data S1  Click here for additional data file

Paper: PMC10067040
